Paper: PMC12191799
Gene lists read by software from the paper's tables and supplementary files (Rummagene). Names were converted to human gene symbols, whatever the organism studied; row order is not kept.

Column: cimb-47-00405.nxml-Table_A1-TCGA-OV
Genes (15): ADRA1A, ALX4, ANGPTL4, ASCL1, CRYBB1, CXCR2, FGF2, GJA4, KIT, MMP13, PCOLCE2, POSTN, PPARG, SSX1, TEK

Column: cimb-47-00405.nxml-Table_2-Unnamed_5
Genes (9): ARHGAP8, CRNN, FGF9, HRG, IL4, LAT, LEP, ROS1, WNT7A
